Gene lists read by software from the paper's tables and supplementary files (Rummagene). Names were converted to human gene symbols, whatever the organism studied; row order is not kept.

Genes (15): CCL2, CSF2, CSF3, CXCL10, EGF, IL10, IL13, IL15, IL17A, IL1RN, IL2, IL5, IL6, IL7, VEGFA
Column: 10875_2023_1523_MOESM1_ESM.docx-0-Cellular_subsets
Caption: (Fig. 1). A large effect size was observed for EGF (d = –1.02; Table **S1**)  Supplementary file1 (DOCX 280 KB)

Paper: PMC10250847
